Source: Rummagene, which extracts columns of genes from supplementary tables. Genes are given as human symbols even where the study used another organism, and not in the table's order.

Genes (12): MSH6 TP53 PMS2 CHEK2 BRCA1 APC MUTYH MSH2 MLH1 BRCA2 ATM BMPR1A
Column: v1.xml-Table_4-Gene

Paper: PMC8222407
